Gene lists read by software from the paper's tables and supplementary files (Rummagene). Names were converted to human gene symbols, whatever the organism studied; row order is not kept.

Genes (5): CCL11, CCL14, CCL16, CCL23, CCL8
Column: 1471-2350-7-64.nxml--Locus

Paper: PMC1550395
